Paper: PMC11530597
Source: Rummagene, which extracts columns of genes from supplementary tables. Genes are given as human symbols even where the study used another organism, and not in the table's order.

Column: mmc2.xlsx-b-Protein_name
Genes (532): AAMP, ACAP1, ADAM15, ADAM2, ADAMTS5, ADGRA2, ADGRG1, ADGRG3, ADI1, AFAP1, AGR2, AIF1, AJAP1, AJUBA, ALKBH4, AMOT, AMOTL2, ANGPT1, ANGPT2, ANGPT4, ANGPTL4, ANKS1A, ANLN, ANTXR1, APC, APELA, ARC, ARHGAP18, ARHGAP31, ARHGAP35, ARHGEF16, ARHGEF26, ARHGEF4, ARHGEF5, ARHGEF7, ARL13B, ARPIN, ARSB, ASAP2, ASTN1, ASTN2, ATN1, ATOH8, AVL9, AXL, B3GNT7, BCAR1, BCAS3, BIN2, BLM, BMP10, BMX, BRINP3, CAPRIN1, CARMIL1, CARMIL2, CCDC125, CCDC134, CCDC141, CCL18, CCL19, CCN1, CCR2, CD164, CD177, CD302, CD44, CD63, CDC42, CDC42BPA, CDC42BPB, CDCP1, CEMIP, CEP120, CFL1, CHL1, CLASP1, CLASP2, CLGN, COL3A1, COL8A1, COL8A2, COLEC10, COLEC11, COQ8B, CPLANE1, CPNE3, CREB3, CRK, CRMP1, CSK, CSNK1A1, CSPG4, CXADR, CXCR5, CYSLTR1, DAB2IP, DAG1, DBN1, DCDC2, DCHS1, DCLK1, DCX, DDR1, DDR2, DGCR2, DGCR6L, DLC1, DLL4, DNAAF4, DND1, DOCK1, DOCK2, DOCK4, DOCK5, DOCK7, DOCK8, DPP4, DPYSL2, DPYSL3, DPYSL4, DYRK1B, EFEMP1, EFHC1, EFNA1, EFNA2, EFNA3, EFNA4, EFNA5, EFNB2, EFNB3, EGFL7, ELP3, ELP5, ELP6, EML1, EMP2, ENAH, ENG, ENPP2, EPB41L4B, EPHA2, EPHA3, EPHA8, EPHB4, EPHB6, EPPK1, ERBB4, ERCC6L, ERMARD, ETS1, EVL, FABP7, FAM110C, FANCM, FAT1, FAT2, FBLN1, FBXO45, FER, FERMT1, FEZF1, FGA, FGB, FGF1, FGF13, FGF18, FGF2, FGF8, FGF9, FGFR1, FGFR2, FGFR4, FGG, FGR, FILIP1, FILIP1L, FLII, FLNA, FLNB, FLRT2, FLRT3, FLT1, FLT4, FMNL3, FOXE1, FRMD5, FSCN1, GAS6, GCSAM, GIT1, GPATCH3, GPC6, GPM6A, GPR18, GRB7, HABP2, HAS1, HAS2, HAS3, HAX1, HCK, HMCN1, HTR6, ICAM1, IFIT3, IGFBP1, IGSF10, IGSF8, INPP5F, IRX5, ITGA3, ITGA7, ITGAM, ITGB1BP1, ITGB7, JAM3, JAML, KANK1, KDR, KIAA0319, KISS1, KIT, KITLG, KRIT1, KRT6A, L1CAM, LAMA1, LAMA2, LAMA3, LAMA4, LAMA5, LAMB1, LAMB2, LAMB3, LAMB4, LAMC1, LAMC2, LAMC3, LBX1, LGALS3, LGALS9, LHX5, LHX6, LIMD1, LIMS2, LMLN, LPAR1, LPXN, LRCH1, LURAP1, LY6K, LYPD3, MAPK10, MAPK8, MAPK9, MAPKAPK2, MAPKAPK3, MAPRE2, MARCKSL1, MARK1, MARK2, MARVELD1, MCC, MDGA1, MEMO1, MERTK, MGAT5B, MGLL, MIEN1, MIF, MIIP, MISP, MKS1, MMP14, MMP9, MOSPD2, MSN, MST1R, MTBP, MYD88, MYO18A, MYO1B, MYO1G, MYO6, MYO7A, MYO9B, MYOC, N4BP3, NAA10, NAA20, NANOS3, NAV1, NCEH1, NCKAP1L, NDNF, NEXMIF, NEXN, NFATC2, NIPBL, NISCH, NOTCH1, NREP, NSMF, NTRK2, NUDC, NUP93, PAK1, PAK3, PAK4, PAK5, PARVB, PAX3, PCSK4, PDCD10, PDGFA, PDGFB, PDGFC, PDGFD, PDGFRA, PDGFRB, PDLIM1, PDPN, PEAK1, PECAM1, PGF, PHACTR4, PIK3CD, PIKFYVE, PKN1, PKN2, PLAT, PLCG1, PLET1, PLGRKT, PLSCR1, PLSCR2, PLSCR3, PLSCR4, PLXNA1, PLXNA2, PLXNA3, PLXNB1, PLXNB2, PLXNB3, PLXND1, PODN, PODXL, PPM1A, PPP4C, PRDM5, PRKCA, PRKCE, PRKD1, PRKX, PROK1, PRPF40A, PRR5L, PRSS37, PRTN3, PRUNE1, PTBP3, PTHLH, PTK2, PTK2B, PTK7, PTPN14, PTPRJ, PTPRU, PWWP2A, RAB21, RAB25, RAB3GAP1, RAB3GAP2, RAB7A, RABGAP1L, RADIL, RALA, RALB, RAP2A, RASGEF1A, RCCD1, RELN, RET, RFFL, RHBDF1, RHBDF2, RHOG, RHOH, RHOU, RILP, RIPOR1, RIPOR2, ROBO1, ROBO2, ROBO4, RTN4, RTN4RL1, RTN4RL2, RUFY3, S100A12, S100A14, S100A8, S1PR1, S1PR4, SACK1D, SACK1H, SCAI, SCGB1D4, SCRIB, SCYL3, SDCBP, SELENOK, SEMA4C, SEMA4D, SEMA5A, SEMA6A, SEMA7A, SGK1, SGK3, SH2D3C, SH3BP1, SIX4, SLIT1, SLIT2, SLIT3, SLX1A, SLX1B, SMOC2, SNAI1, SNAI2, SPATA13, SPECC1L, SPEF1, SPNS2, SRC, SRCIN1, SRGAP1, SRGAP2, SRGAP2B, SRGAP2C, SRPX2, STK10, STK25, STK26, STMN2, STOML2, STYX, SUN1, SUSD3, SVIL, SYDE1, TACC2, TACC3, TBCCD1, TCAF1, TCAF2, TEK, TEX101, THBS4, THSD7A, TIAM1, TIAM2, TIMP1, TJP1, TLNRD1, TMEM18, TMEM201, TMEM67, TMIGD1, TMIGD2, TNC, TNFAIP1, TNFSF18, TNK2, TNN, TNS1, TNS3, TNS4, TNXB, TRIM46, TRIO, TRIP6, TSPAN3, TUBB2B, TYRO3, UMOD, UNC5D, USF3, USP17L1, USP17L10, USP17L11, USP17L12, USP17L13, USP17L15, USP17L17, USP17L18, USP17L19, USP17L20, USP17L21, USP17L22, USP17L24, USP17L25, USP17L26, USP17L27, USP17L28, USP17L29, USP17L3, USP17L30, USP17L5, USP33, VASH1, VASP, VAV2, VAV3, VEGFA, VEGFC, VEGFD, VNN2, VSTM5, WDR1, WDR26, WDR62, WNT5A, WTIP, ZGPAT, ZIC1, ZKSCAN3, ZNF580, ZNF609, ZNF703, ZRANB1
